Paper: PMC12185065
Gene lists read by software from the paper's tables and supplementary files (Rummagene). Names were converted to human gene symbols, whatever the organism studied; row order is not kept.

Column: Supplementary_material-Suppl.1-s1.docx-0-cytokine_chemokine
Genes (14): IL10 IL13 IL2 EGF CXCL10 IL6 VEGFA IL27 CX3CL1 IL15 CCL4 IL18 CXCL9 IL5

Column: Supplementary_material-Suppl.1-s1.docx-1-cytokine_chemokine
Genes (18): IL15 CCL3 IL22 CCL7 IL17A CCL11 CCL2 CXCL9 IL18 CX3CL1 IL5 IL9 IL6 CXCL1 CXCL8 IL13 FGF2 CCL22

Column: Supplementary_material-Suppl.1-s1.docx-2-cytokine_chemokine
Genes (16): IL17F CX3CL1 FGF2 IL15 IL2 CXCL1 CCL7 CCL4 IL18 CXCL8 IL10 CCL22 IL17A CCL11 CXCL9 IL13

Column: Supplementary_material-Suppl.1-s1.docx-3-cytokine_chemokine
Genes (23): CCL7 FGF2 IL17F IL27 IL10 IL13 IL18 CXCL9 CCL11 CCL2 IL5 IL2 IL22 CX3CL1 IL9 CCL22 CCL3 CXCL1 VEGFA CCL4 CXCL8 IL4 EGF

Column: Supplementary_material-Suppl.1-s1.docx-4-cytokine_chemokine
Genes (19): IL17F IL27 CXCL8 IL22 EGF IL17A CX3CL1 IL5 CCL7 CXCL1 CCL2 IL15 IL13 CCL4 IL2 CXCL10 FGF2 CCL11 VEGFA

Column: Supplementary_material-Suppl.1-s1.docx-5-cytokine_chemokine
Genes (20): IL27 IL18 CXCL10 VEGFA CXCL9 IL17A CXCL1 CCL22 IL5 EGF CCL2 IL9 CCL7 CCL4 IL17F IL10 IL4 CXCL8 IL2 FGF2

Column: Supplementary_material-Suppl.1-s1.docx-6-cytokine_chemokine
Genes (19): CXCL1 IL27 IL5 CCL3 IL6 FGF2 IL15 CCL2 CCL4 CCL22 IL4 IL10 CCL7 IL9 IL17A IL2 CXCL8 CX3CL1 VEGFA

Column: Supplementary_material-Suppl.1-s1.docx-7-cytokine_chemokine
Genes (17): IL27 CX3CL1 CXCL9 IL6 IL2 VEGFA CXCL1 CXCL8 IL9 IL22 CCL11 CXCL10 IL17F CCL3 IL17A IL4 IL5

Column: Supplementary_material-Suppl.1-s1.docx-8-cytokine_chemokine
Genes (14): IL13 IL22 IL9 VEGFA IL17F CCL4 IL15 CCL11 EGF CCL3 IL10 CXCL8 IL6 IL4

Column: Supplementary_material-Suppl.3-s3.docx-0-cytokine_chemokine
Genes (15): CCL22 CCL4 IL18 CXCL10 CXCL1 IL6 CXCL9 IL10 CXCL8 EGF CX3CL1 IL27 VEGFA CCL2 IL15

Column: Supplementary_material-Suppl.3-s3.docx-1-cytokine_chemokine
Genes (15): CCL11 IL13 IL22 IL10 IL15 IL4 IL2 IL9 VEGFA IL17A CCL7 CCL4 FGF2 IL5 IL17F

Column: Supplementary_material-Suppl.3-s3.docx-2-cytokine_chemokine
Genes (15): IL2 IL13 CCL3 IL22 CX3CL1 FGF2 CCL11 EGF CCL7 CXCL1 IL9 IL5 CCL22 IL17F IL4

Column: Supplementary_material-Suppl.5-s5.docx-0-cytokine_chemokine
Genes (10): CCL5 CCL2 CCL22 CXCL9 CXCL10 CCL7 IL13 IL22 IL5 IL10

Column: Supplementary_material-Suppl.5-s5.docx-1-cytokine_chemokine
Genes (9): CCL7 CCL5 IL22 IL17F CXCL9 CXCL10 IL2 CXCL1 CCL22

Column: Supplementary_material-Suppl.5-s5.docx-2-cytokine_chemokine
Genes (15): IL22 IL4 CXCL9 CCL3 CCL4 CXCL1 CCL2 CXCL8 IL6 EGF IL2 IL10 IL13 CXCL10 VEGFA

Column: Supplementary_material-Suppl.5-s5.docx-3-cytokine_chemokine
Genes (13): VEGFA IL18 CXCL1 CXCL10 IL15 CCL7 IL22 IL2 CCL22 CCL3 EGF CCL4 CXCL8

Column: Supplementary_material-Suppl.5-s5.docx-4-cytokine_chemokine
Genes (16): CCL7 IL15 CCL5 IL4 IL22 CXCL8 EGF IL13 VEGFA CCL3 CXCL10 IL2 CCL4 CCL22 IL17F IL18

Column: Supplementary_material-Suppl.5-s5.docx-6-cytokine_chemokine
Genes (14): VEGFA IL5 IL17F CCL7 IL15 IL13 CXCL10 IL6 IL22 CXCL8 IL17A CCL3 CCL2 IL2

Column: Supplementary_material-Suppl.5-s5.docx-7-cytokine_chemokine
Genes (14): IL10 CCL4 VEGFA CCL3 CXCL10 CXCL8 IL6 IL17A IL17F IL4 IL27 EGF CCL2 IL2

Column: Supplementary_material-Suppl.5-s5.docx-8-cytokine_chemokine
Genes (16): IL17A CXCL10 IL17F IL27 IL13 FGF2 CCL7 CXCL1 CCL2 IL18 IL22 CXCL8 IL10 CX3CL1 VEGFA CCL22

Column: Supplementary_material-Suppl.5-s5.docx-9-cytokine_chemokine
Genes (14): FGF2 CCL2 IL2 CCL4 CXCL10 CCL7 CXCL1 IL27 IL4 CCL11 EGF IL17F IL15 IL6

Column: Supplementary_material-Suppl.5-s5.docx-10-cytokine_chemokine
Genes (15): CCL4 CCL11 IL17F IL4 IL15 IL5 IL13 IL22 IL17A CXCL9 CCL7 IL27 CXCL1 IL10 IL6

Column: Supplementary_material-Suppl.5-s5.docx-11-cytokine_chemokine
Genes (18): FGF2 CX3CL1 IL10 IL6 IL18 IL15 IL5 CCL11 CCL7 IL13 IL17A CXCL9 IL17F IL4 CCL2 CXCL1 IL9 CCL22

Column: Supplementary_material-Suppl.5-s5.docx-12-cytokine_chemokine
Genes (15): CCL11 EGF IL2 IL18 CXCL9 IL10 FGF2 IL6 CCL5 IL5 CX3CL1 CCL22 IL15 IL13 CCL7

Column: Supplementary_material-Suppl.5-s5.docx-13-cytokine_chemokine
Genes (15): CCL3 CX3CL1 CCL5 IL5 IL17A IL4 IL13 IL15 CCL4 VEGFA IL27 IL18 FGF2 IL6 IL9

Column: Supplementary_material-Suppl.5-s5.docx-14-cytokine_chemokine
Genes (17): EGF CX3CL1 IL6 IL5 IL10 CXCL8 CCL11 IL18 IL22 IL17A CCL5 VEGFA IL17F IL27 CCL22 FGF2 IL13

Column: Supplementary_material-Suppl.5-s5.docx-15-cytokine_chemokine
Genes (15): CCL4 CX3CL1 IL5 IL4 IL9 IL22 IL27 CCL2 CCL11 IL17A IL15 CCL3 CCL22 IL2 FGF2

Column: Supplementary_material-Suppl.5-s5.docx-16-cytokine_chemokine
Genes (14): CCL11 FGF2 CCL2 IL10 CCL4 VEGFA CX3CL1 IL4 IL6 IL9 CXCL10 IL18 EGF CXCL1

Column: Supplementary_material-Suppl.5-s5.docx-17-cytokine_chemokine
Genes (16): IL13 CCL7 CCL5 CCL2 EGF CXCL1 CCL11 IL15 IL4 IL27 CXCL8 IL17A IL22 FGF2 CX3CL1 IL9

Column: Supplementary_material-Suppl.5-s5.docx-18-cytokine_chemokine
Genes (15): IL27 CCL2 CX3CL1 CXCL9 IL9 CCL5 FGF2 IL4 VEGFA CCL7 CCL22 CXCL1 CCL3 IL5 CXCL8

Column: Supplementary_material-Suppl.5-s5.docx-19-cytokine_chemokine
Genes (7): CCL3 IL15 VEGFA IL17F EGF IL5 CX3CL1
